Paper: PMC3254050
Source: Rummagene, which extracts columns of genes from supplementary tables. Genes are given as human symbols even where the study used another organism, and not in the table's order.

Column: fncel-05-00032.nxml--Antibodies
Caption: Expression of presynaptic proteins in VGLUT1+ cortical AT was studied in **3**  SYT1 and 2, SV2A and B, and Rab3a and c in VGLUT1, VGLUT2, and VGAT punctaSYT1SYT2SV2ASV2BRab3aRab3c
Genes (7): SLC17A6 SLC17A7 SLC32A1 SV2A SV2B SYT1 SYT2
